Source: Rummagene, which extracts columns of genes from supplementary tables. Genes are given as human symbols even where the study used another organism, and not in the table's order.

Genes (22): AFG2A ALDH5A1 BBS5 CDK13 CEP120 DDX3X DPYD FH HUWE1 MECP2 NALCN PACS2 PDHX PQBP1 SETD1A SHANK3 SMARCB1 SPTAN1 TAF6 TRAK1 VPS13B WDR45
Column: cells-14-00915.nxml-Table_1-Gene_ID; cells-14-00915.nxml-Table_2-Gene_ID

Genes (23): AFG2A ALDH5A1 BBS5 CDK13 CEP120 DDX3X DLG3 DPYD FH HUWE1 MECP2 NALCN PACS2 PDHX PQBP1 SETD1A SHANK3 SMARCB1 SPTAN1 TAF6 TRAK1 VPS13B WDR45
Column: cells-14-00915.nxml-Table_3-Gene_SNV

Paper: PMC12191266
